Source: Rummagene, which extracts columns of genes from supplementary tables. Genes are given as human symbols even where the study used another organism, and not in the table's order.

Genes (17): ACAN, ADAMTS5, AXIN2, CCND1, COL1A1, COL2A1, DKK3, FZD1, GAPDH, HNRNPH1, IL6, MMP13, RPL13, RPS19, SRPRA, WIF1, YWHAZ
Column: JOR-37-2550-s001.docx-2-Gene
Caption: Supporting information  Click here for additional data file

Paper: PMC6899624
